Paper: PMC5081970
Source: Rummagene, which extracts columns of genes from supplementary tables. Genes are given as human symbols even where the study used another organism, and not in the table's order.

Column: 12861_2016_Article_138.nxml--Proteins
Caption: that it alone accounts for over 60 % of total transcription in eukaryotic cells [**1**]  Diseases of Ribosome BiogenesisRSP7, RPS10, RPS17, RPS19, RPS24, RPS26, RPS27, RPS29Processing LSSu rRNARPS14TCOF1UTP4 (formerly Cirhin)EMG1RPSADyskerinSBDSRBM28
Genes (6): EMG1 RBM28 RPS14 RPSA SBDS TCOF1
